Paper: PMC9886755
Gene lists read by software from the paper's tables and supplementary files (Rummagene). Names were converted to human gene symbols, whatever the organism studied; row order is not kept.

Column: 11357_2022_617_MOESM7_ESM.xlsx-Table_S7-Only_NAD-Unnamed_5
Caption: in 73 loci, Table S6, the NAD group (351 SNP in 81 loci, Table **S7**)  Supplementary file7 (XLSX 269 KB)
Genes (93): ACMSD, AGFG2, ANKRD7, ATRN, BBS10, BCL2L14, BNC2, CARD11, CBLB, CCDC141, CCDC91, CCNT2, CCR6, CDH4, CEACAM19, CEACAM20, CLEC12A, CLEC1B, COL24A1, CTNNA2, CXCR4, CYP2J2, DEPDC1, DOK5, DPP6, DYNC1I1, ELOA, ENOX1, FAM187B, FCHSD1, FIGN, FXYD5, GCNT1, GCOM1, HECW1, HLA-DQB1, HMGCL, HPCAL1, IGFL2, IGFL4, INPP4B, IPO11, KAZN, KCNIP1, KCNK9, KIAA1217, KIF18A, KIRREL3, LRRC7, LRRTM4, MAGI2, MAP3K19, METTL15, MGAT5, NEBL, NETO1, NKPD1, NUP35, PAX3, PCDH7, PCM1, PDE6A, PDIA6, PELI2, PIK3C3, PLA2G4A, PLCB1, PLCL1, POU2AF2, PPA1, PROK2, PVR, RAB20, RAB3C, RAB3GAP1, RIMS4, ROBO1, ROBO4, SALL3, SLC14A2, SLC35F3, SLC39A11, TECRL, TMED3, TMEM163, TOMM40, TPBG, TPD52L1, TSHZ2, VSTM2A, ZDHHC14, ZNF496, ZRANB3

Column: 11357_2022_Article_617.nxml--CompG2
Caption: to examine the impact of compound genotypes comprised of a group-specific SNP and either rs741**2**  Bonferroni-adjusted significant results from the survival-type meta-analysis of compound genotype (CompG) associations with Alzheimer’s disease risk using SNPs in group-specific LD with rs7412 or rs429358GENEJADE2DDX10SDK2NECTIN2TOMM40APOEAPOC1
Genes (7): APOC1, APOE, DDX10, JADE2, NECTIN2, SDK2, TOMM40

Column: 11357_2022_617_MOESM5_ESM.xlsx-Table_S5-Group_Specific-Unnamed_5; 11357_2022_617_MOESM10_ESM.xlsx-Table_S10-Unnamed_2
Caption: In stage 2, we found 24 SNPs (Table **S5**)  Supplementary file5 (XLSX 33 KB)
Genes (11): APOC1, APOE, DDX10, ELAVL2, FRMD4A, JADE2, NECTIN2, SDK2, TOMM40, TSHZ2, ZFP64

Column: 11357_2022_617_MOESM2_ESM.xlsx-Table_S2-Only_AD-Unnamed_5
Caption: at P < 5E-06 in the AD group (21 SNPs in 9 loci, Table **S2**)  Supplementary file2 (XLSX 30 KB)
Genes (11): CEACAM16, DDX10, ELAVL2, FLNB, JADE2, JAK1, PGBD5, RAVER2, SDK2, TSHZ2, ZFP64

Column: 11357_2022_617_MOESM11_ESM.xlsx-Table_S11-Unnamed_2; 11357_2022_617_MOESM9_ESM.xlsx-Table_S9-Group_Specific-Unnamed_5
Caption: and either rs7412 (Tables 2 and S10, Fig. 3A) or rs429358 (Tables 2 and **S11**)  Supplementary file11 (XLSX 32 KB)
Genes (15): APOC1, APOE, BCL3, CEACAM16, CLEC12A, DNMT3A, EXOC3L2, GEM, IL1RAP, NECTIN2, NEGR1, SLC5A8, TMEM125, TOMM40, ZDHHC14

Column: 11357_2022_617_MOESM3_ESM.xlsx-Table_S3-Only_NAD-Unnamed_5
Caption: in 9 loci, Table S2, the NAD group (198 SNPs in 20 loci, Table **S3**)  Supplementary file3 (XLSX 155 KB)
Genes (52): APOC2, BCAM, BCL3, BLOC1S3, CBLC, CCND2, CEACAM16, CEACAM20, CHL1, CLASRP, CLPTM1, ERCC2, EXOC3L2, FRMD4A, GEMIN7, GLIS3, HDAC9, IGSF23, LYZL1, MARK4, MCTP2, MN1, MS4A14, MS4A6E, MS4A7, NECTIN2, NKPD1, NMRK1, OPA3, PDRG1, PPP1R37, PRDM14, PVR, RELB, SIPA1L2, TMTC2, TNFSF13B, TOMM40, TRAPPC6A, TTLL9, TYRP1, UBTD2, VASP, WWOX, ZNF112, ZNF180, ZNF226, ZNF227, ZNF229, ZNF233, ZNF235, ZNF285

Column: 11357_2022_617_MOESM6_ESM.xlsx-Table_S6-Only_AD-Unnamed_5
Caption: at P < 5E-06 in the AD group (301 SNP in 73 loci, Table **S6**)  Supplementary file6 (XLSX 230 KB)
Genes (104): ADAMTS17, ADCYAP1, ADGRG3, ADGRL4, APOC2, APOC4, ASIC2, ATP10A, BCKDHB, BCL3, BLOC1S3, BTNL2, CCNB1IP1, CEACAM16, CEACAM20, CERS6, CFAP57, CHIT1, CHRM3, CKM, CLASRP, CLPTM1, COL4A1, CRYL1, CSMD1, DAD1, DARS1, DDAH1, DKK3, DNMT3A, DPY19L2, DRC8, ELK4, EML2, EPDR1, ERCC2, EXOC3L2, FOSB, FOXA3, GEM, GEMIN7, GIPR, GJB6, GOLGA4, GPLD1, GPR37, GPR4, HLF, IGSF23, IL1RAP, INA, ITGA8, KCNIP1, KLC3, LCT, LMX1A, LPAR1, LRATD2, LRIG3, MARK4, MC2R, MCM6, MDGA2, MICAL3, MYOM1, NABP1, NALF1, NECTIN2, NEGR1, NKPD1, NT5E, OPA3, OSBPL10, PARD3B, PCBP3, PLAGL1, PLXNA2, PPP1R37, PVR, RELB, RTN2, SCCPDH, SEL1L, SEMA6A, SLC14A1, SLC14A2, SLC45A3, SLC5A8, TAF1B, TAFA4, TENM2, TMEM125, TMEM132D, TMEM278, TRAPPC6A, VASP, WEE1, ZC2HC1B, ZKSCAN2, ZNF112, ZNF180, ZNF229, ZNF234, ZNF285

Column: 11357_2022_617_MOESM4_ESM.xlsx-Table_S4-Both_AD_and_NAD-Unnamed_5
Caption: or both AD and NAD groups (87 SNPs, all in the APOE locus, Table **S4**)  Supplementary file4 (XLSX 75 KB)
Genes (22): APOC1, APOE, BCAM, BCL3, BLOC1S3, CEACAM16, CEACAM20, CLPTM1, GEMIN7, NECTIN2, NKPD1, OPA3, PPM1N, PPP1R37, PVR, RTN2, TOMM40, TRAPPC6A, VASP, ZNF180, ZNF229, ZNF285

Column: 11357_2022_617_MOESM8_ESM.xlsx-Table_S8-Both_AD_and_NAD-Unnamed_5
Caption: and NAD groups (149 SNP; all in the APOE locus, except 2 SNPs, Table **S8**)  Supplementary file8 (XLSX 117 KB)
Genes (20): APOC1, APOE, BCAM, BCL3, BLOC1S3, CBLC, CEACAM16, CEACAM19, CLPTM1, EXOC3L2, IGSF23, KHDRBS3, NECTIN2, NKPD1, PELI2, PPP1R37, PVR, RELB, TOMM40, TRAPPC6A
